Gene lists read by software from the paper's tables and supplementary files (Rummagene). Names were converted to human gene symbols, whatever the organism studied; row order is not kept.

Genes (10): C4A, PLEKHM1, C6, C2, C5, DIO3, MAB21L3, ACKR2, DIO2, C3
Column: elife-81212-fig1-data1.xlsx-Fig1-Fig_1C_Growth_curve_WT_WITS
Caption: obtained by one-way ANOVA followed by Tukey’s honest significance test. Data are included in **Figure 1—source data 1**  Barcoded B. theta strains have similar fitness for growing in vitro and in vivo

Genes (9): C5, ACKR2, C4A, C3, DIO2, MAB21L3, C2, C6, DIO3
Column: elife-81212-fig1-data1.xlsx-Fig1-Fig_1C_Growth_curve_Acapsular_WITS

Paper: PMC10014078
